Paper: PMC8602059
Source: Rummagene, which extracts columns of genes from supplementary tables. Genes are given as human symbols even where the study used another organism, and not in the table's order.

Column: fonc-11-775250.nxml--Target
Caption: or indirectly to regulate NF-κB pathway and/or NF-κB activity to mediate HCC development ( **Table 1**)  miRNAs involved in the regulation of NF-κB pathway and/or NF-κB activity in HCCTRAF6NIKTAK1 and TAB3IKKβIKKαIKKγ, TAB2 and TAB3BLVRBFEATTRIM23Lin28AVCPAKT2SMAD3MAP4K4PTENABCB1Dnmt1BIRC3ROCK1GAXPDCD4TLE1OTUD7B and TNIP2CYLD
Genes (15): ABCB1 AKT2 BIRC3 BLVRB CYLD MAP4K4 MEOX2 PDCD4 PTEN ROCK1 SMAD3 TLE1 TRAF6 TRIM23 VCP
